Paper: PMC10262401
Source: Rummagene, which extracts columns of genes from supplementary tables. Genes are given as human symbols even where the study used another organism, and not in the table's order.

Column: 12935_2023_2939_MOESM5_ESM.docx-2-Other_genes
Caption: lymphoma (DLBC), was lower than that in the adjacent normal tissues (Fig. 1B, Figure **S1**)  Additional File 5: Supplementary Tables
Genes (20): ASGR1 CLEC12A CLEC2D FCER1G GP1BA GP6 GP9 KLRC4 LCP2 MPIG6B PDPN PF4 PLAG1 PLCG2 PTPN11 PTPN6 S100A13 SELP SYK TREML1
